Paper: PMC9376318
Source: Rummagene, which extracts columns of genes from supplementary tables. Genes are given as human symbols even where the study used another organism, and not in the table's order.

Column: fonc-12-944494.nxml--Chemokines
Caption: cysteines (C) close to the N-terminal, chemokines can be divided into four structural branches (**Table 1**)  chemokine receptors and their ligandsCXCL1CXCL2CXCL3CXCL4CXCL4L1CXCL5CXCL6CXCL7CXCL8CXCL9CXCL10CXCL11CXCL12CXCL13CXCL14CXCL16CXCL17CCL1CCL2CCL3CCL4CCL5CCL7CCL8CCL11CCL13CCL14CCL15CCL16CCL17CCL18CCL19CCL20CCL21CCL22CCL23CCL24CCL25
Genes (38): CCL20, CXCL8, CCL18, CXCL9, CCL15, CCL17, CCL23, CXCL13, CXCL14, CCL3, CCL11, PF4V1, CXCL16, CCL21, CCL2, PF4, PPBP, CCL4, CCL22, CXCL5, CCL1, CXCL3, CCL7, CCL16, CCL13, CCL8, CXCL6, CXCL11, CCL19, CCL14, CXCL17, CXCL1, CCL24, CCL25, CXCL10, CXCL2, CXCL12, CCL5
